Paper: PMC11030430
Gene lists read by software from the paper's tables and supplementary files (Rummagene). Names were converted to human gene symbols, whatever the organism studied; row order is not kept.

Column: media-7.csv--gene_short_name
Genes (416): ABCA1, ABCC3, ABHD17A, ACTN1, ADAM19, ADAMTS9, ADGRB1, ADGRB3, ADGRG1, ADGRL1, ADGRV1, AGO2, AGPAT4, AHNAK, AHNAK2, AKAP12, ALCAM, ALG2, ALS2, ANLN, ANO10, ANXA1, APBA2, APPL2, ARHGAP26, ARL4C, ATF4, ATP6V0D1, BAALC, BBS9, BCAS3, BCL7A, BCL7B, BICD1, BICD2, BIRC5, BMP7, BOC, BORCS5, C10orf90, C1orf21, CADM2, CARS1, CCDC102B, CCDC57, CCND1, CCND3, CD44, CDCA5, CDK14, CDKN1A, CELSR2, CFAP161, CHD2, CHL1, CHRM3, CLIP3, CLU, CNKSR3, COG5, COL11A1, COL18A1, COL6A2, CORO1B, CPM, CPT1A, CRB1, CUEDC1, CYFIP2, DCBLD2, DCX, DDIT3, DHCR24, DIPK1A, DNAAF9, DNAJB1, DNER, DOCK10, DOCK3, DPF3, DPM1, DPP6, DPYSL3, DTL, DUSP4, DUSP6, ECE1, EGFR, EGR1, EIF2AK3, EIF4EBP1, ELMOD1, EMC3, EML6, ERRFI1, EXT1, FAM171B, FAM3C, FANCD2, FBXW7, FCHSD2, FIGN, FN1, FOXO1, FRMD5, FRY, FTH1, FTL, GAB2, GAK, GAS7, GCDH, GCLM, GGCX, GIPC1, GLIS3, GOLM2, GPAA1, GPC6, GPHN, GPR155, GRB10, GRIK2, GRIN2B, GRIPAP1, GSN, GTF2I, HCFC1, HDAC5, HDAC9, HECTD2, HECTD4, HERC4, HERPUD1, HES6, HIVEP3, HLTF, HPCAL1, HS6ST1, HSPA5, HSPB1, HYOU1, IDS, IER2, IGF1R, IGF2BP2, IL1RAP, IMMP2L, INF2, INKA2, INSIG1, INTS11, ITGA2, ITGA3, ITGA6, ITPRIPL2, JAG1, JARID2, JAZF1, JPT1, JUN, KANK1, KANSL1, KANSL1L, KCNN3, KCNQ5, KDM4C, KDM6B, KIAA0930, KIAA1958, KIF15, KIF1A, KIF2C, KLF6, KLHDC8A, LAMA4, LAMB1, LDLRAD3, LGALS1, LHFPL2, LHFPL3, LIMCH1, LIMS1, LONRF2, LRIG1, LRP8, LSAMP, LYST, MAGI2, MAMLD1, MAN1A1, MAP3K20, MAPT, MAX, MCM4, MEOX2, MGAT5, MKI67, MKNK2, MRTFA, MT2A, MTCL2, MTHFD1L, MTHFD2, MTSS2, MXD4, MYBL2, NACC2, NAMPT, NAV1, NAV2, NAV3, NBEA, NCOA1, NCOA2, NCOA6, NECTIN1, NETO2, NFE2L1, NHSL1, NIBAN1, NIPAL3, NLGN4X, NLRP1, NME1, NME4, NOL4, NOSIP, NPAS3, NPC2, NPTN, NQO1, NR4A1, NRP2, NUCKS1, NUMBL, ODC1, OPHN1, P2RX7, PANK3, PARD3, PARD3B, PBX1, PBX3, PCSK1N, PCYT2, PDE4D, PDE4DIP, PDGFA, PDGFRA, PDP1, PEDS1, PEG10, PEX1, PHC2, PHF21A, PHGDH, PIEZO1, PIK3R3, PKD1, PLD1, PLD3, PLEKHH2, PLK2, PLOD2, PLXNB2, PNPLA2, PNRC1, PODXL, POGLUT3, POLA2, POLR2A, PPARA, PPIB, PPM1E, PPM1L, PPP1R14B, PPP1R15B, PPP1R9A, PPP2R2B, PRICKLE2, PRIM2, PRKCA, PRR11, PRSS23, PRUNE2, PSD3, PSME1, PTCH1, PTK2, PTPRG, PTPRK, PYCR1, PYGL, QTMAN, RAB3B, RABGAP1L, RAD51B, RAI1, RALGAPA2, RAPH1, RBL1, RFX3, RGL1, RGS17, RIOK3, RNF19A, RNF41, RPL26, RPS16, RPS6KA2, RPS6KC1, RRBP1, RUNX1, RYBP, SACS, SAMD4A, SAT1, SATB2, SCFD2, SCG2, SEMA3A, SERTAD2, SETBP1, SH3GLB2, SH3PXD2B, SHC3, SHROOM2, SIPA1L1, SLAIN1, SLC1A4, SLC25A25, SLC2A1, SLC2A3, SLC3A2, SLC4A4, SLC4A8, SLC5A3, SLC7A11, SMARCD3, SMYD3, SNX25, SORBS2, SOX4, SOX9, SPARC, SQSTM1, SREBF1, SRGAP3, SSH1, STAG1, STK17A, STK32B, SYN3, SYNE1, SYNJ1, SYVN1, TAGLN2, TANC1, TARS1, TBC1D19, TCEA1, TEAD1, TENM1, TEX2, TGFB1, THBS1, TIAM1, TIPARP, TKT, TLN2, TMEFF2, TMEM117, TMEM127, TMEM158, TMEM260, TMTC1, TMTC2, TNC, TNFRSF10B, TOB2, TOX, TOX3, TP53, TPM4, TRAPPC9, TRIB3, TRPS1, TSHZ2, TSPAN11, TSPAN9, TTYH3, TUBG2, TXN, TYMS, UBASH3B, UBE2H, UBTF, UFD1, UPP1, VAT1, VEGFA, VGF, VPS13D, WSB1, XPR1, YIF1B, YKT6, ZBTB21, ZCCHC7, ZFP90, ZNF347, ZNF367, ZNF516, ZNF521, ZNF608
